Paper: PMC5404822
Source: Rummagene, which extracts columns of genes from supplementary tables. Genes are given as human symbols even where the study used another organism, and not in the table's order.

Column: medscimonit-23-1857.nxml--Unnamed_0
Caption: were identified as targets of miR-101-3p through TarBase, miTarBase and published literature were included (**Table 3**)  Validated targets of miR-101-3p in TarBase, miTarBase and published literaturesPTGS2TET2TGFBR1VEGFVEGFAVEGF-CVHLZEB1ZEB2
Genes (11): JUN ATM ARID1A CDH5 CDK8 APP EYA1 ATP5F1B CASP3 ATXN1 ATG4D

Column: medscimonit-23-1857.nxml--Genes
Genes (12): DUSP1 DNMT3A EYA1 CPEB1 MET ACKR3 MAGI2 EED CXCL12 MT-CO2 ABCA1 PTGER4

Column: medscimonit-23-1857.nxml--Unnamed_2
Genes (12): CFTR MCL1 FOS JAK2 HMGA2 MAPK1 KLF6 MAGI2 FBN2 MARCHF7 EZH2 FMR1

Column: medscimonit-23-1857.nxml--Unnamed_3
Genes (11): MET MTOR MCL1 PTGER4 NLK MYCN PRDM16 MITF MEIS1 VHL PIK3CB

Column: medscimonit-23-1857.nxml--Unnamed_4
Genes (9): RUNX1 RAP1B ROCK2 RALBP1 STMN1 SOCS2 SOX9 RAB5A MCL1

Column: medscimonit-23-1857.nxml--Unnamed_5
Genes (7): TET2 PTGS2 TGFBR1 VHL ZEB1 ZEB2 VEGFA
